Paper: PMC2837346
Source: Rummagene, which extracts columns of genes from supplementary tables. Genes are given as human symbols even where the study used another organism, and not in the table's order.

Column: pone.0009685.s010.xls-miRNAs_expressed_in_Melanoma-GeneName
Caption: S9 for details. The genomic mapping of the known miRNAs can be found in **Table S10**  Known miRNAs mapped to the genome.(0.20 MB XLS)  Click here for additional data file
Genes (162): TLE3, TPST2, JMJD1C, CHM, NOS1AP, HOXC5, SH3TC2, GULP1, LIN7A, MYO5C, PDE2A, TMEM164, RCL1, GALNT10, ABHD3, PRKG1, NDUFAF3, SYNE2, CCPG1, SREBF2, MIB1, MRE11, FGF13, CTDSPL, TRPM3, WLS, EEFSEC, WDR82, KLHL3, ARL10, GPC1, IGF2, NDE1, DNM1, DNMT3A, WWP2, FBXL18, MAP2K4, PITPNC1, NOP56, CHPF2, DNAJC5, NALF1, FBXL7, SGCZ, DALRD3, TRPM1, FAM184A, TLN2, SLIT3, EIF4G3, WDR44, AOPEP, SHOC2, CTDSP1, NVL, PYROXD2, ARPP21, ST8SIA4, SKA2, EVL, KIAA0930, ARHGEF11, HNRNPK, CEMIP, MCM7, CCAR1, DHX30, ANK1, RTL1, IARS2, ZNF766, FOCAD, CLCN5, HUWE1, FAM114A1, EIF4A2, ATF2, COPZ2, RIPOR3, CHRM2, CHLSN, SEC24B, INS-IGF2, NR6A1, SLIT2, CDC20B, DNM3, ZRANB2, CDC73, TENM4, GABRE, SYT1, PTK2, RASSF3, PPFIA1, CTDSP2, DCAF6, LMTK1, PDE4D, AKT2, NFYC, NGB, ABLIM2, EIF4H, PANK1, ARRB1, FOXP1, OSBPL1A, RAB3GAP2, MYH7B, LRP1, VWA5B2, TANGO2, UGT8, PRKRIP1, NSRP1, R3HDM1, PLEKHJ1, PLCXD3, ABCF1, COL27A1, DDIT3, SMC4, B9D1, DGCR8, ATP5MK, FSTL4, DNM2, PANK2, TMEM245, COPZ1, RTN4R, PPP3CA, EML2, XKR6, ATP2B2, ELMO3, ZNRF2, FUT8, LPP, EGFL7, RNF130, ATAD2, CACNG8, VPS39, PANK3, RBPMS2, GABRA3, HS3ST3A1, KANSL2, HOXC4, KRIT1, SREBF1, TTF2, ACADVL, DPY19L1, PHEX, TP63, PPARGC1B, KLHL25, MEST

Column: pone.0009685.s010.xls-mirBAse-ver13-chr-map-GeneName
Caption: S9 for details. The genomic mapping of the known miRNAs can be found in **Table S10**  Known miRNAs mapped to the genome.(0.20 MB XLS)  Click here for additional data file
Genes (284): ATAD2, PANK1, SLC25A15, FBXL18, RGS22, FAM114A1, WIPI1, DDIT3, F8A1, ATP5MK, LRP1, CEMIP, GPC1, GABRE, HS3ST3A1, XKR6, DENND1A, EIF4H, NEIL1, ABCF1, COXFA4L3, TPST2, SH3TC2, VWA5B2, KLHL3, RTN4R, B9D1, HOXC5, WDR44, DNM2, DGCR8, SLIT3, FAM89A, ASTN1, CTDSPL, NAV1, ASH1L, FSTL1, ZRANB2, ARPP21, CDC73, NVL, ARHGEF11, FUT8, LPP, MAP2K4, ELMO1, TENM4, MED13L, PITPNC1, SMC4, ZNF141, SVIL, FOCAD, UCKL1, SYNE2, CFAP43, CCDC186, PCDH15, EEFSEC, COL3A1, IGF2, NR6A1, FSTL4, REXO1, CTDSP2, PKD1, DIS3L2, PANK3, HNRNPK, ZFR, CPSF6, ACADVL, SEC24B, GALNT10, NDE1, PRKCA, HTR2C, CHPF2, NGB, SERF2, TLN2, KLHL25, C3orf52, ARL15, NFAT5, F8, PIGL, SGCZ, SRSF2, PDXDC1, NFYC, WLS, GOLGA8A, RPS6KA2, CPE, CHM, EPCAM, PLCXD3, CCNB1IP1, TP63, NR2F2, PPP3CA, SKA2, DPY19L1, DNAJC5, MGA, NELFA, DNM1, ATF2, GLYCTK, RIPOR3, SULT2B1, PINX1, ABHD3, DNMT3A, WWP2, SSH1, PPARGC1B, PTPRN, SEMA4G, FGF13, LMBRD2, RASSF3, AKT2, EIF4G3, EGFL7, NALF1, JMJD1C, RAB3GAP2, EML2, PTPRN2, SREBF2, ERBB4, VPS39, NDUFAF3, CTDSP1, ITCH, AOPEP, COL17A1, TMEM258, WIZ, ANK2, ZNRF2, FOXP1, CCPG1, DAPK3, DHX30, TNIK, SREBF1, NELFE, SHOC2, ABLIM2, F8A3, PTMA, MICAL3, SLIT2, HUWE1, RUBCN, STRN3, ANKRD54, NSRP1, HOXC4, ST8SIA4, IARS2, SCD5, ELMO3, MIB1, PLEC, RTL1, MRE11, ANK1, GABRA3, LIN7A, TRPM3, ATG4D, SYT1, CCAR1, EVL, MYH7B, PYROXD2, TNKS, LIMA1, DMD, CIT, CHRM2, RNF130, PDE4D, EIF4A2, DTWD2, TMEM245, SCRIB, ATP2B2, PRKG1, KRIT1, MCM7, ZNF766, F8A2, FAM78B, COL27A1, PDE2A, COPZ1, CDC20B, CALCR, CHLSN, PPFIA1, GATAD2A, TTF2, PLEKHJ1, CDC37, GRID1, BIRC6, VGLL1, CLMB, SP4, SND1, TLE3, PHEX, RPS6KA1, SUPT3H, KANSL2, WDR82, KIAA1217, TUFT1, GOLGA8B, INS-IGF2, KIF18A, MYH6, SLC25A13, DALRD3, POFUT1, KIAA0825, NOS1AP, UGT8, SEMA3F, COPZ2, MEGF6, MRC1, CLCN5, LARP7, CSMD3, GULP1, PANK2, LMTK1, FAM184A, CNTNAP2, RTCA, R3HDM1, MYH7, GIPR, KIF5C, FBXL7, NOP56, PTK2, RPS6KA4, TMEM164, MGAT4B, MYO5C, RCL1, ZNF385B, ANKRD30BL, KIAA0930, FMO3, ARL10, GRM8, ALDH4A1, CACNG8, SKAP1, TRPM1, OSBPL1A, CPSF1, VPS13B, DNM3, SOX5, TANGO2, MEST, UBAC2, ARRB1, DCAF6, FADS1, APOLD1, LYST, RBPMS2, PRKRIP1

Column: pone.0009685.s008.xls-Known_miRNA-GeneName
Caption: by only one splice site, as well as 8 atypical mirtrons not previously reported (**Table S8**)  Known and Novel Mirtrons.xls.(0.02 MB XLS)  Click here for additional data file
Genes (7): ATP5MK, PYROXD2, DHX30, LRP1, ABCF1, NOP56, PLEKHJ1

Column: pone.0009685.s008.xls-Novel_miRNA-GeneName
Caption: by only one splice site, as well as 8 atypical mirtrons not previously reported (**Table S8**)  Known and Novel Mirtrons.xls.(0.02 MB XLS)  Click here for additional data file
Genes (8): TBC1D17, KDM5C, TESK1, VMA12, LRP10, PACSIN3, AEBP1, KHSRP

Column: pone.0009685.s009.xls-Sheet1-GeneName
Caption: an exon, 17 were in a gene promoter, while the remainder were intergenic (see **Table S9**)  Novel Melanoma miRNA mapped to the genome.(0.09 MB XLS)  Click here for additional data file
Genes (196): ARHGAP10, SDE2, ABR, KAT2B, ANTXR1, VPS13B, DPH6, POLR3F, LPIN1, CAPN3, PIR, GLUL, LONRF2, FARP1, AMBRA1, ARMH3, ITGB3BP, NTMT2, FMO3, UBE2Q2, SH3PXD2B, ERC2, OSBP2, CCNYL1, ZMYND19, DPCD, FILIP1, TMEM240, LRP10, AOPEP, KIF1B, TMEM198, GAB1, SLCO5A1, OSBP, LMO7, DNM1, WDR26, PACSIN3, TMEM187, EIF2B3, TPCN2, AKAP6, WRN, NUMA1, EPN1, CERS6, FBXW7, KDM5C, ANKRD30B, NMNAT1, DIP2C, DKC1, PLEKHB2, BID, CAPN10, AK1, NHSL1, VMA12, C1QTNF8, LSAMP, AP3S2, PRAC2, BRD2, ROBO1, SLC35B2, KCTD7, CST11, FARP2, C3orf22, ITK, ATP6V0E1, LRWD1, RPL27A, ZNF710, SCTR, ADAMTSL1, ACLY, ZSWIM5, PLCD1, PC, BIRC7, MROH6, PDCD4, CTNNB1, KIRREL3, LMTK1, BBC3, IRAG1, BPTF, MAPK8IP3, PTPRJ, BAHCC1, CYLD, CAPN15, PFKFB3, FSHR, PRKD2, F13A1, DYNC1H1, XPO1, CHST11, HS3ST4, NUP210L, CLINT1, NEDD4L, PRKCZ, NAV1, TESK1, CHD2, IHH, UMPS, NFIC, ANKRD28, RBBP8, TBC1D17, PATJ, AEBP1, CNNM4, PRIM2, TAF4, ZNF718, SLC35F1, N4BP1, SYTL3, SFRP1, HADHB, NFE2L2, TANGO6, GALNT7, MTSS2, HPR, CBX5, RALY, PRMT7, MAX, PRG2, MAML3, MAST2, ZC3HAV1, VSTM4, ZNF595, FASTKD2, MRTFA, COL5A2, KDM1A, ANKS1B, LYRM4, LYST, DTL, TMF1, FRMD4A, GDF15, BAALC, XXYLT1, SORCS2, SGIP1, FTL, CUL2, PRKCB, ARB2A, AGO3, HSD17B12, RGS7, MTUS1, TRIB2, CDH13, NSRP1, ALCAM, DICER1, NAV2, MED15, FNTB, SPATC1L, ITGAX, ARHGAP24, ATXN7L3, CKS2, CLVS1, BRD10, XPNPEP3, ACBD6, RILP, WDR1, NFATC2, RXRA, RYR2, KHSRP, DROSHA, ATP2B2, DNM3, POLR1F, MAML2, CACNG8, CD58, SH3RF3
